Gene lists read by software from the paper's tables and supplementary files (Rummagene). Names were converted to human gene symbols, whatever the organism studied; row order is not kept.

Genes (417): AASS, ACTN2, ACYP2, ADD1, ADGRL2, AKIRIN1, ALG10, ALG10B, ALKBH7, AMOTL1, AMOTL2, ANAPC5, ANO2, ANTXR1, AOPEP, APOLD1, ARF6, ARFGEF2, ARHGAP10, ARHGAP35, ARID1A, ART1, ASAP2, ASB6, ASPSCR1, ASS1, ATF2, ATOH1, ATP2A1, ATP2A2, B3GAT3, B9D1, BAHCC1, BAZ1B, BAZ2B, BCL11A, BCL2L1, BCL3, BICD2, BIN1, BLTP3A, C12orf60, C1orf52, C4orf46, CAV1, CBX3, CCDC200, CCDC82, CCDC85B, CCDC88A, CCDC90B, CCDC92, CCND2, CD320, CDC73, CDK13, CDK6, CDKN1B, CDKN2C, CDR2L, CEP126, CEP70, CERS6, CETN3, CFL2, CHD3, CHD4, CHRNG, CIBAR1, CISH, CLCC1, CNOT12, CNOT7, CNPPD1, COL19A1, COL6A1, COLGALT1, COPS3, COPZ2, COQ4, COX4I1, CTBP2, CWH43, CYTH2, DHX35, DHX9, DLX2, DOCK1, DUSP4, DUSP5, DUSP6, DUX4, EBF3, EDEM3, EFNA5, EGR2, EHD1, EHD3, EIF2AK1, EMB, EML6, EPHB4, EPM2A, EPS8, ERBB3, ERCC1, ETV1, EYA1, EYA4, FAABTP, FADS2, FAM135A, FANCL, FARP2, FGF5, FGF6, FGGY, FNTA, FZD7, GAS1, GBX2, GCLC, GCLM, GFRA1, GLI2, GLI3, GLS, GNAQ, GPAA1, GPR39, GSE1, GSG1, GTF2IRD1, GTF2IRD2B, GULP1, H3C4, HAUS4, HCN1, HDLBP, HIBADH, HIVEP3, HMGN1, HNRNPA0, HOXA10, HOXA3, HOXA7, HOXA9, HOXB3, HOXC9, HOXD8, ID1, IER3IP1, IER5, IFIH1, IFT80, IGF2BP1, IGF2BP3, IGFBP6, IL15, IL4R, IL7, IMMT, ING2, IRS1, IRX5, ISCA1, ISYNA1, ITGAV, ITPKA, ITPRID2, JAM3, KANSL3, KCNS3, KIF18B, KLF4, KLHL24, LAMA4, LARP1, LASP1, LEPR, LGR5, LMO3, LMO4, LNPK, LPCAT3, LRFN5, LRRTM3, LSS, MAF, MAML3, MAMSTR, MAP3K20, MAP4K3, MAP4K4, MAPKAPK2, MAZ, MBLAC2, MCEE, MDFIC, MEIS1, MFAP3L, MICAL3, MIER1, MLLT10, MOV10, MRPS16, MRPS28, MTERF2, MTG2, MTHFR, MTOR, MTX1, MXRA7, MYC, MYDGF, MYO18A, NABP1, NBPF10, NCOA2, NCOA4, NFKBIZ, NKX1-1, NRCAM, NRG1, NRP2, NT5C2, NUBP1, NUDT14, OSER1, OTUD7B, PAM, PARD3B, PAXX, PBLD, PBX3, PBX4, PCDH7, PCP4, PDE4B, PDE6D, PDLIM3, PDZD8, PHLDA1, PIM3, PLCD1, PLCXD1, PLPBP, PLS3, POLI, POTEA, PPFIBP1, PPM1B, PPP1CC, PROS1, PRR5, PRRX1, PRXL2A, PSMC6, PSMD14, PTCD3, PTCH1, PTGR3, PTPN4, PUM2, PURB, PXMP4, PXN, QRICH1, RAB5A, RABEPK, RABGEF1, RARA, RARG, RBMS1, RCC1L, RCOR1, REV1, REV3L, RGMB, RIN2, RND3, RNF13, RNF168, RNF19A, RNF207, RNF217, RNF220, RNF34, RNF4, ROCK1, RPIA, RPL27A, RPN1, RUNDC3B, RUNX1, S100A13, SCAF4, SCRN3, SEPTIN10, SEPTIN9, SERTAD2, SGMS1, SH2D6, SH3BGRL3, SHTN1, SIX1, SIX2, SKA2, SLC25A36, SLC2A3, SLC33A1, SLC35D2, SLC38A2, SLC3A2, SLC44A2, SLF2, SMAD1, SMAD2, SMARCA5, SMC4, SMC5, SMUG1, SNRNP27, SNRNP70, SOBP, SOCS3, SOD1, SOX11, SP9, SPATA31A5, SPATS2L, SPIN1, SPMAP2L, SPRY1, SPRY2, SPRY4, SRP19, SRRT, SSH2, STAM2, STEAP1B, STIM2, STK17B, STK31, STOM, STX6, SUSD1, SVIL, SYTL3, TAF6L, TANC1, TBX18, TCF7L1, TCF7L2, TENM3, TGIF1, THAP3, TIPARP, TLNRD1, TMEM242, TMEM38B, TNRC18, TP53I3, TP53INP2, TRIL, TRIM3, TRIM44, TRIM8, TRIQK, TRPC4AP, TRPS1, TSSK3, TTC12, UBE4B, UBR4, UBR5, UBXN4, USP53, VAMP4, VAX1, VPS13D, VPS35, VPS37C, VSIR, WDPCP, WDR12, WDR88, WTAP, YTHDF2, YWHAB, YY1AP1, ZC3HAV1, ZEB2, ZER1, ZFHX3, ZFHX4, ZFP36L2, ZFP82, ZFPM2, ZIC1, ZMIZ1, ZNF217, ZNF3, ZNF337, ZNF383, ZNF429, ZNF460, ZNF510, ZNF521, ZNF555, ZNF638, ZNF692, ZNF716, ZNF773, ZNRF2, ZSCAN23, ZSWIM7
Column: 13148_2023_1583_MOESM4_ESM.xls-RD_RARa_peaks-Table_S2G_-_RARα_peaks_identified_from_ChIP-seq_in_RD_cells
Caption: integration of ChIP-seq and RNA-seq data to understand the mechanism of action (Additional file **4**)  Additional file 4. RNA-seq and ChIP-seq data for treated and untreated RH30 cells. Differentially expressed genes from the RNA-seq and peaks identified from ChIP‑seq for treated and untreated RH30 cells

Genes (418): AASS, ACTN2, ACYP2, ADD1, ADGRL2, AKIRIN1, ALG10, ALG10B, ALKBH7, AMOTL1, AMOTL2, ANAPC5, ANO2, ANTXR1, AOPEP, APOLD1, ARF6, ARFGEF2, ARHGAP10, ARHGAP35, ARID1A, ART1, ASAP2, ASB6, ASPSCR1, ASS1, ATF2, ATOH1, ATP2A1, ATP2A2, B3GAT3, B9D1, BAHCC1, BAZ1B, BAZ2B, BCL11A, BCL2L1, BCL3, BICD2, BIN1, BLTP3A, C12orf60, C1orf52, C4orf46, CAV1, CBX3, CCDC200, CCDC82, CCDC85B, CCDC88A, CCDC90B, CCDC92, CCND2, CD320, CDC73, CDK13, CDK6, CDKN1B, CDKN2C, CDR2L, CEP126, CEP70, CERS6, CETN3, CFL2, CHD3, CHD4, CHRNG, CIBAR1, CISH, CLCC1, CNOT12, CNOT7, CNPPD1, COL19A1, COL6A1, COLGALT1, COPS3, COPZ2, COQ4, COX4I1, CTBP2, CWH43, CYTH2, DHX35, DHX9, DLX2, DOCK1, DUSP4, DUSP5, DUSP6, DUX4, EBF3, EDEM3, EFNA5, EGR2, EHD1, EHD3, EIF2AK1, EMB, EML6, EPHB4, EPM2A, EPS8, ERBB3, ERCC1, ETV1, EYA1, EYA4, FAABTP, FADS2, FAM135A, FANCL, FARP2, FGF5, FGF6, FGGY, FNTA, FZD7, GAS1, GBX2, GCLC, GCLM, GFRA1, GLI2, GLI3, GLS, GNAQ, GPAA1, GPR39, GSE1, GSG1, GTF2IRD1, GTF2IRD2B, GULP1, H3C4, HAUS4, HCN1, HDLBP, HIBADH, HIVEP3, HMGN1, HNRNPA0, HOXA10, HOXA3, HOXA7, HOXA9, HOXB3, HOXC9, HOXD8, ID1, IER3IP1, IER5, IFIH1, IFT80, IGF2BP1, IGF2BP3, IGFBP6, IL15, IL4R, IL7, IMMT, ING2, IRS1, IRX5, ISCA1, ISYNA1, ITGAV, ITPKA, ITPRID2, JAM3, KANSL3, KCNS3, KIF18B, KLF4, KLHL24, LAMA4, LARP1, LASP1, LEPR, LGR5, LMO3, LMO4, LNPK, LOC107987235, LPCAT3, LRFN5, LRRTM3, LSS, MAF, MAML3, MAMSTR, MAP3K20, MAP4K3, MAP4K4, MAPKAPK2, MAZ, MBLAC2, MCEE, MDFIC, MEIS1, MFAP3L, MICAL3, MIER1, MLLT10, MOV10, MRPS16, MRPS28, MTERF2, MTG2, MTHFR, MTOR, MTX1, MXRA7, MYC, MYDGF, MYO18A, NABP1, NBPF10, NCOA2, NCOA4, NFKBIZ, NKX1-1, NRCAM, NRG1, NRP2, NT5C2, NUBP1, NUDT14, OSER1, OTUD7B, PAM, PARD3B, PAXX, PBLD, PBX3, PBX4, PCDH7, PCP4, PDE4B, PDE6D, PDLIM3, PDZD8, PHLDA1, PIM3, PLCD1, PLCXD1, PLPBP, PLS3, POLI, POTEA, PPFIBP1, PPM1B, PPP1CC, PROS1, PRR5, PRRX1, PRXL2A, PSMC6, PSMD14, PTCD3, PTCH1, PTGR3, PTPN4, PUM2, PURB, PXMP4, PXN, QRICH1, RAB5A, RABEPK, RABGEF1, RARA, RARG, RBMS1, RCC1L, RCOR1, REV1, REV3L, RGMB, RIN2, RND3, RNF13, RNF168, RNF19A, RNF207, RNF217, RNF220, RNF34, RNF4, ROCK1, RPIA, RPL27A, RPN1, RUNDC3B, RUNX1, S100A13, SCAF4, SCRN3, SEPTIN10, SEPTIN9, SERTAD2, SGMS1, SH2D6, SH3BGRL3, SHTN1, SIX1, SIX2, SKA2, SLC25A36, SLC2A3, SLC33A1, SLC35D2, SLC38A2, SLC3A2, SLC44A2, SLF2, SMAD1, SMAD2, SMARCA5, SMC4, SMC5, SMUG1, SNRNP27, SNRNP70, SOBP, SOCS3, SOD1, SOX11, SP9, SPATA31A5, SPATS2L, SPIN1, SPMAP2L, SPRY1, SPRY2, SPRY4, SRP19, SRRT, SSH2, STAM2, STEAP1B, STIM2, STK17B, STK31, STOM, STX6, SUSD1, SVIL, SYTL3, TAF6L, TANC1, TBX18, TCF7L1, TCF7L2, TENM3, TGIF1, THAP3, TIPARP, TLNRD1, TMEM242, TMEM38B, TNRC18, TP53I3, TP53INP2, TRIL, TRIM3, TRIM44, TRIM8, TRIQK, TRPC4AP, TRPS1, TSSK3, TTC12, UBE4B, UBR4, UBR5, UBXN4, USP53, VAMP4, VAX1, VPS13D, VPS35, VPS37C, VSIR, WDPCP, WDR12, WDR88, WTAP, YTHDF2, YWHAB, YY1AP1, ZC3HAV1, ZEB2, ZER1, ZFHX3, ZFHX4, ZFP36L2, ZFP82, ZFPM2, ZIC1, ZMIZ1, ZNF217, ZNF3, ZNF337, ZNF383, ZNF429, ZNF460, ZNF510, ZNF521, ZNF555, ZNF638, ZNF692, ZNF716, ZNF773, ZNRF2, ZSCAN23, ZSWIM7
Column: 13148_2023_1583_MOESM4_ESM.xls-RD_RARa_peaks-Unnamed_1

Genes (366): ABCA3, ABLIM1, ACER3, ACSL3, ACTG1, ADAM9, ADAMTS1, ADCYAP1R1, AFF4, AGPAT3, AJUBA, ALG10, ALG10B, AMIGO2, ANGPTL4, ANKRD10, ANP32A, ANP32B, ANXA5, AOPEP, APOLD1, APP, ARFRP1, ARHGAP42, ARHGAP5, ARHGEF18, ARID2, ASAP2, AUTS2, BACH1, BAHCC1, BCAR3, BCL7A, BIRC5, BMI1, BRI3, BSPH1, BTBD1, C1GALT1, C8orf58, CALM2, CALU, CAMK2D, CAPN2, CASP9, CASZ1, CBFB, CBX3, CBX7, CCDC138, CCDC57, CCND1, CCNDBP1, CCT6A, CDC14A, CDCA4, CDH5, CDK13, CDK4, CDK5RAP3, CDK6, CDKN1B, CDKN2C, CDKN2D, CDON, CELF2, CEP63, CEP85L, CHD2, CHD3, CITED2, CKAP5, CLCN5, CLIC4, CNN2, COL19A1, COL5A1, COX5A, CRAMP1, CRTC1, CTDSP2, CTNNAL1, CTTN, CUEDC1, CUX1, CWH43, CYP4F11, CYSRT1, DBNDD1, DCAF16, DCBLD2, DCLK1, DENND2B, DENND6A, DNAJB12, DOCK9, DONSON, DST, DTX2, DYNC2I2, DYSF, ELN, EMB, ENAH, EPHA2, EPHA7, EPS8, ERCC1, ERO1A, ERRFI1, EZH2, FBXO11, FGFR4, FJX1, FOSL2, FOXD4L1, FRYL, FTL, FURIN, GADD45A, GAS1, GBP6, GDPGP1, GGA2, GJB5, GLI1, GLRX5, GNA13, GP1BB, GPX1, GRK5, GTF3C1, GTPBP1, GTPBP6, GYG1, H2AC25, H3Y1, HAUS4, HCN1, HFM1, HIVEP2, HIVEP3, HMCN2, HMGA2, HNRNPLL, HOXB6, HPCAL1, HSPD1, ID1, IER5, IGF2BP3, IGFBP6, IP6K2, IRX3, ITGB1, ITGB1BP1, JUN, KANK3, KCMF1, KCNH1, KCTD5, KDM6B, KGD4, KLF10, KLHL29, KNL1, LAMA5, LAMC2, LATS2, LEMD3, LIFR, LMNA, MACROH2A1, MAFA, MAMLD1, MAP4K3, MBD6, MBNL1, MEF2A, METAP1, MFSD11, MIDEAS, MINDY2, MLLT10, MNT, MRC2, MROH5, MSC, MTRES1, MXRA7, MYC, MYH7B, MYH9, MYOD1, NBEA, NBPF10, NCAPG, NCOA1, NCOR2, NDFIP1, NDFIP2, NDUFB1, NEK6, NELL2, NEURL2, NNMT, NOTCH1, NOTCH2, NPVF, NR2F2, NR4A3, NUAK1, NUDT14, NUDT4, NXPH4, OLFM3, OR4F29, OTUD1, OTUD7B, PABPC1, PBX3, PDE4D, PEDS1, PHACTR2, PHLDA3, PIP4K2C, PITX3, PKM, PKN3, PLAU, PLCXD1, PLEKHG4B, PLK2, PLS3, PMEPA1, PODXL, POLD4, PPIA, PPM1B, PPP1CB, PPP1R12B, PPP1R2, PRDM12, PRKCA, PRMT2IP, PROS1, PRRC2B, PTGIS, PTMA, PTPRF, PTPRM, PTTG1IP, RABL6, RAD50, RALGDS, RARA, RASA2, RASSF3, RBKS, RBL2, RBM15, RBM20, RBM24, RCOR1, RGMB, RHOA, RHOB, RIN2, RNF170, RNF217, ROCK1, RPL12, RPL3, RPS21, RUNX1, RUNX2, SBK3, SCRN1, SDK1, SERP1, SETD7, SFI1, SGCA, SH3BP1, SHMT1, SIX1, SIX4, SKIDA1, SLC4A1, SLC4A2, SLF2, SLTM, SMAD6, SMC4, SMURF2, SNTG2, SOCS3, SOCS6, SPATA31A5, SPATS2L, SPIN1, SPMAP2, SPOCK3, SPRY2, SPTAN1, SRSF2, SSTR1, STARD13, STIM2, STK17B, STK24, TBX18, TCF7L2, TEAD1, TEAD4, TEX47, TGIF1, THUMPD2, TLE1, TLK2, TMEM242, TNK2, TNRC18, TOGARAM2, TRA2B, TRIB1, TRIM33, TRIM44, TRIM8, TRIO, TRIOBP, TRIT1, TSC22D2, TSFM, TSPAN9, TTC7A, TTC7B, TUT4, TXNDC11, UBE2D2, UBE2Q2, UBE2T, UNK, USP1, USP17L15, USP24, VASH2, VGLL3, VPS54, VSIR, WNK1, WSB1, WWTR1, XPR1, XRN1, YWHAQ, ZDHHC17, ZEB2, ZFAND5, ZFHX4, ZNF462, ZNF57, ZNF638, ZNF716, ZNF730, ZSWIM7
Column: 13148_2023_1583_MOESM5_ESM.xls-RH30_RARa_peaks-Table_S3G_-_EZH2_peaks_identified_from_ChIP-seq_in_RH30_cells
Caption: the underlying mechanism of EZH2 inhibition, RNA-seq was performed on RMS cells treated with **5**  Additional file 5. RNA-seq and ChIP-seq data for treated and untreated RD cells. Differentially expressed genes from the RNA-seq and peaks identified from ChIP‑seq for treated and untreated RD cells

Genes (368): ABCA3, ABLIM1, ACER3, ACSL3, ACTG1, ADAM9, ADAMTS1, ADCYAP1R1, AFF4, AGPAT3, AJUBA, ALG10, ALG10B, AMIGO2, ANGPTL4, ANKRD10, ANP32A, ANP32B, ANXA5, AOPEP, APOLD1, APP, ARFRP1, ARHGAP42, ARHGAP5, ARHGEF18, ARID2, ASAP2, ASPRV1, AUTS2, BACH1, BAHCC1, BCAR3, BCL7A, BIRC5, BMI1, BRI3, BSPH1, BTBD1, C1GALT1, C8orf58, CALM2, CALU, CAMK2D, CAPN2, CASP9, CASZ1, CBFB, CBX3, CBX7, CCDC138, CCDC57, CCND1, CCNDBP1, CCT6A, CDC14A, CDCA4, CDH5, CDK13, CDK4, CDK5RAP3, CDK6, CDKN1B, CDKN2C, CDKN2D, CDON, CELF2, CEP63, CEP85L, CHD2, CHD3, CITED2, CKAP5, CLCN5, CLIC4, CNN2, COL19A1, COL5A1, COX5A, CRAMP1, CRTC1, CTDSP2, CTNNAL1, CTTN, CUEDC1, CUX1, CWH43, CYP4F11, CYSRT1, DBNDD1, DCAF16, DCBLD2, DCLK1, DENND2B, DENND6A, DNAJB12, DOCK9, DONSON, DST, DTX2, DYNC2I2, DYSF, ELN, EMB, ENAH, EPHA2, EPHA7, EPS8, ERCC1, ERO1A, ERRFI1, EZH2, FBXO11, FGFR4, FJX1, FOSL2, FOXD4L1, FRYL, FTL, FURIN, GADD45A, GAS1, GBP6, GDPGP1, GGA2, GJB5, GLI1, GLRX5, GNA13, GP1BB, GPX1, GRK5, GTF3C1, GTPBP1, GTPBP6, GYG1, H2AC25, H3Y1, HAUS4, HCN1, HFM1, HIVEP2, HIVEP3, HMCN2, HMGA2, HNRNPLL, HOXB6, HPCAL1, HSPD1, ID1, IER5, IGF2BP3, IGFBP6, IP6K2, IRX3, ITGB1, ITGB1BP1, JUN, KANK3, KCMF1, KCNH1, KCTD5, KDM6B, KGD4, KLF10, KLHL29, KNL1, LAMA5, LAMC2, LATS2, LEMD3, LIFR, LMNA, LOC107987235, MACROH2A1, MAFA, MAMLD1, MAP4K3, MBD6, MBNL1, MEF2A, METAP1, MFSD11, MIDEAS, MINDY2, MLLT10, MNT, MRC2, MROH5, MSC, MTRES1, MXRA7, MYC, MYH7B, MYH9, MYOD1, NBEA, NBPF10, NCAPG, NCOA1, NCOR2, NDFIP1, NDFIP2, NDUFB1, NEK6, NELL2, NEURL2, NNMT, NOTCH1, NOTCH2, NPVF, NR2F2, NR4A3, NUAK1, NUDT14, NUDT4, NXPH4, OLFM3, OR4F29, OTUD1, OTUD7B, PABPC1, PBX3, PDE4D, PEDS1, PHACTR2, PHLDA3, PIP4K2C, PITX3, PKM, PKN3, PLAU, PLCXD1, PLEKHG4B, PLK2, PLS3, PMEPA1, PODXL, POLD4, PPIA, PPM1B, PPP1CB, PPP1R12B, PPP1R2, PRDM12, PRKCA, PRMT2IP, PROS1, PRRC2B, PTGIS, PTMA, PTPRF, PTPRM, PTTG1IP, RABL6, RAD50, RALGDS, RARA, RASA2, RASSF3, RBKS, RBL2, RBM15, RBM20, RBM24, RCOR1, RGMB, RHOA, RHOB, RIN2, RNF170, RNF217, ROCK1, RPL12, RPL3, RPS21, RUNX1, RUNX2, SBK3, SCRN1, SDK1, SERP1, SETD7, SFI1, SGCA, SH3BP1, SHMT1, SIX1, SIX4, SKIDA1, SLC4A1, SLC4A2, SLF2, SLTM, SMAD6, SMC4, SMURF2, SNTG2, SOCS3, SOCS6, SPATA31A5, SPATS2L, SPIN1, SPMAP2, SPOCK3, SPRY2, SPTAN1, SRSF2, SSTR1, STARD13, STIM2, STK17B, STK24, TBX18, TCF7L2, TEAD1, TEAD4, TEX47, TGIF1, THUMPD2, TLE1, TLK2, TMEM242, TNK2, TNRC18, TOGARAM2, TRA2B, TRIB1, TRIM33, TRIM44, TRIM8, TRIO, TRIOBP, TRIT1, TSC22D2, TSFM, TSPAN9, TTC7A, TTC7B, TUT4, TXNDC11, UBE2D2, UBE2Q2, UBE2T, UNK, USP1, USP17L15, USP24, VASH2, VGLL3, VPS54, VSIR, WNK1, WSB1, WWTR1, XPR1, XRN1, YWHAQ, ZDHHC17, ZEB2, ZFAND5, ZFHX4, ZNF462, ZNF57, ZNF638, ZNF716, ZNF730, ZSWIM7
Column: 13148_2023_1583_MOESM5_ESM.xls-RH30_RARa_peaks-Unnamed_1

Paper: PMC10588044
